Paper: PMC8000605
Gene lists read by software from the paper's tables and supplementary files (Rummagene). Names were converted to human gene symbols, whatever the organism studied; row order is not kept.

Column: biomolecules-11-00415.nxml--HGNC
Caption: so we obtained a general view of how histamine participates in reprogramming tumour metabolism. **Table 2**  A synthesis of biochemical characteristics of metabolic remodelling-related targets modified by histamine through H1-H4 receptorsHK1HK2PFKFB3PDK1CYCSPGAM1LAT2SLC38A2SLC7A1KCNJ11SAT1SMSFASAPBB1DHFRANK1EIF2AK2HIF1AMTORNEIL1PLGPRKACAPRKAR1AVHL
Genes (24): ANK1, APBB1, CYCS, DHFR, EIF2AK2, FAS, HIF1A, HK1, HK2, KCNJ11, LAT2, MTOR, NEIL1, PDK1, PFKFB3, PGAM1, PLG, PRKACA, PRKAR1A, SAT1, SLC38A2, SLC7A1, SMS, VHL
